Paper: PMC11878680
Source: Rummagene, which extracts columns of genes from supplementary tables. Genes are given as human symbols even where the study used another organism, and not in the table's order.

Column: JCDE-28-132.nxml-Table_1-Groups
Genes (6): BAG6, C6orf47, CLIC1, GPANK1, MSH5, PRB3
